Source: Rummagene, which extracts columns of genes from supplementary tables. Genes are given as human symbols even where the study used another organism, and not in the table's order.

Genes (223): A2ML1, ADAMTS12, ADH1A, AGFG2, AIF1L, AMN, ANKRD24, ANXA1, AOC3, APOBEC1, ARHGAP27, ARHGEF10L, ASPG, ATAD2, ATP1A2, AURKA, BARHL2, BIRC5, BLNK, BNIPL, BOK, BPIFB1, CAPN14, CCDC50, CCNB2, CDC45, CDCA3, CDCA5, CDCA8, CDK1, CDX1, CEACAM1, CEACAM3, CEACAM5, CEACAM7, CENPF, CEP55, CES1, CFD, CIMAP2, CKS1B, CLCA4, CLEC18B, CLIC3, CLPS, CNFN, CNN1, CNTNAP3B, COL10A1, COL1A1, COL1A2, COL3A1, COL5A1, COL5A2, CRCT1, CRISP2, CRISP3, CRNN, CST1, CSTA, CSTB, CTHRC1, CYP4F3, CYSRT1, DCD, DTL, DUSP1, ECM1, EMP1, ENDOU, EPB41L4A, EPS8L1, EPS8L2, EVPL, FADS1, FAM107A, FAM25A, FAM3D, FOXD1, GCOM1, GLTP, GRHL3, GTSE1, GYS2, H2BC11, H2BC13, H2BC14, H2BC15, H2BC17, H2BC5, H2BC9, H3C2, H4C15, H4C6, HAMP, HBB, HBD, HES5, HOPX, HPSE2, HSP90AA1, HSP90B1, HSPE1, IFIT3, IL11RA, IL1RN, IL36A, IL37, ITGB1BP2, IVL, KCNA7, KIF14, KIF23, KIF2C, KIF4A, KLK13, KLKB1, KRT13, KRT19, KRT4, KRT78, LCN2, LDB3, LMNB2, LMOD1, LYPD2, MAB21L4, MAGEA1, MAGEA12, MAGEA2B, MAL, MALL, MFAP2, MMP11, MT1G, MXD1, MYH11, MYL5, MYOCD, NCCRP1, NEK2, NIBAN2, NUDT1, NUTM2A, OCLN, OR4S1, OXT, P2RX3, PADI1, PDE5A, PFDN2, PGM5, PITX1, POLR2H, POSTN, POTEE, PPL, PPP1R12B, PPP1R3C, PRAMEF10, PRB1, PRSS27, PRSS3, PRUNE2, PSMB3, PTK6, PYGM, RAD54L, RFC4, RHCG, RNASEH2A, RNF222, RPS4Y1, RPS4Y2, RUMY4, S100A14, S100A9, SASH1, SCEL, SCGB1D4, SERPINB1, SERPINB3, SERPINH1, SFI1, SFTA2, SFXN3, SH3BGRL2, SLCO1B3, SLURP1, SPAG5, SPANXB1, SPINK5, SPINK7, SPNS2, SPRR1A, SPRR2A, SPRR2B, SPRR2D, SPRR2E, SPRR2F, SPRR3, SULF1, SULT2B1, SYNPO2, TEAD3, TGM1, TGM3, TK1, TMPRSS11B, TOP2A, TPSD1, TPX2, TRIP10, UBE2C, UBE2T, UCP3, UGT1A6, USP9Y, UTY, VSIG10L, YOD1, ZFY, ZNF185
Column: TCA-10-60-s006.txt--fromNode
Caption: Appendix S6. Correlation of node in the network  Click here for additional data file

Genes (249): A2ML1, ADH1C, AGFG2, AIF1L, AMN, ANGPTL1, ANKRD18A, ANKRD24, ANXA1, APOA1, APOBEC1, ARHGAP27, ASF1B, ASIC5, ASPG, ASPM, ATAD2, BARHL2, BGN, BIRC5, BNIPL, BOK, BRME1, BUB1B, C1orf116, CACNB2, CAPN14, CCL14, CCNB1, CCNB2, CD276, CDC45, CDCA3, CDCA5, CDCA8, CDH11, CEACAM1, CEACAM3, CEACAM5, CEACAM6, CEACAM7, CENPM, CEP55, CIMAP2, CLCA4, CLEC3B, CLIC3, CLPS, CNFN, CNTNAP3, COL10A1, COL1A1, COL1A2, COL3A1, COL5A1, COL5A2, CRCT1, CRISP2, CRISP3, CRNN, CRYBG2, CST2, CSTA, CSTB, CTHRC1, CXCR2, CYP4F8, CYSRT1, DCD, DDX39A, DES, DHRS1, DTL, DUOX1, DUSP2, ECM1, ECRG4, ENDOU, EPS8L1, EPS8L2, EVPL, FADS2, FAM194C, FAM25A, FAM3D, FAP, FMO2, FUT5, FXYD1, GDPD3, GINS1, GIPC1, GPR45, GRHL3, GTSE1, GYS2, H2AC14, H2BC11, H2BC13, H2BC14, H2BC15, H2BC17, H2BC3, H3C10, H4C6, H4C8, HBA2, HBB, HJURP, HMGB4, HOPX, HPGD, HPSE2, HSPD1, IFIT1, IL1RN, IL36A, IRAG1, KCNA7, KCNB1, KIF20A, KIF23, KIF2C, KIF4A, KLK13, KRT13, KRT4, KRT78, LDB3, LMNB2, LMOD1, LOXL2, LYNX1, LYPD2, LYPD3, MAB21L4, MAGEA12, MAGEA2B, MAGEA6, MAL, MALL, MELK, MFAP2, MGLL, MRPL47, MT1H, MUC21, MXD1, MYL9, MYOCD, MYOM1, NCCRP1, NEK2, NIBAN2, NOX4, NUF2, NUTM2A, OIP5, OR4S1, OXT, P3H1, PADI1, PCP4, PDE5A, PDK4, PFDN2, PGM5, PIGR, PITX1, POSTN, POTED, PPL, PPP1R12B, PPP1R3C, PRAMEF10, PRH2, PRSS2, PRSS27, PRUNE2, PTK6, PYGM, RAD51, RAD54L, RANBP9, RHCG, RNASEH2A, RNF222, RPS4Y1, RPS4Y2, RUMY1, RUMY4, S100A14, S100A16, S100A8, SASH1, SBSN, SCEL, SCGB1D1, SCN7A, SCUBE1, SERPINB1, SERPINB4, SFI1, SFTA2, SFXN3, SLC16A6, SLC46A2, SLITRK3, SLURP1, SORBS1, SPAG5, SPANXA1, SPINK5, SPINK7, SPNS2, SPRR1A, SPRR2A, SPRR2B, SPRR2D, SPRR2E, SPRR2F, SPRR3, SULF1, SULT2B1, TAS2R14, TEAD3, TGM1, TGM3, THY1, TIMELESS, TMEM79, TMPRSS11B, TMPRSS11E, TOP2A, TPSAB1, TRIP10, TRIP13, TROAP, UBE2C, UBE2T, UBL3, UCP3, UGT1A8, USP9Y, VCAN, VSIG10L, YOD1, ZFY, ZNF185
Column: TCA-10-60-s006.txt--toNode
Caption: Appendix S6. Correlation of node in the network  Click here for additional data file

Genes (323): A2ML1, ADAMTS12, ADH1A, ADH1C, AGFG2, AIF1L, AMN, ANGPTL1, ANKRD18A, ANKRD24, ANXA1, AOC3, APOA1, APOBEC1, ARHGAP27, ARHGEF10L, ASF1B, ASIC5, ASPG, ASPM, ATAD2, ATP1A2, AURKA, BARHL2, BGN, BIRC5, BLNK, BNIPL, BOK, BPIFB1, BRME1, BUB1B, C1orf116, CACNB2, CAPN14, CCDC50, CCL14, CCNB1, CCNB2, CD276, CDC45, CDCA3, CDCA5, CDCA8, CDH11, CDK1, CDX1, CEACAM1, CEACAM3, CEACAM5, CEACAM6, CEACAM7, CENPF, CENPM, CEP55, CES1, CFD, CIMAP2, CKS1B, CLCA4, CLEC18B, CLEC3B, CLIC3, CLPS, CNFN, CNN1, CNTNAP3, CNTNAP3B, COL10A1, COL1A1, COL1A2, COL3A1, COL5A1, COL5A2, CRCT1, CRISP2, CRISP3, CRNN, CRYBG2, CST1, CST2, CSTA, CSTB, CTHRC1, CXCR2, CYP4F3, CYP4F8, CYSRT1, DCD, DDX39A, DES, DHRS1, DTL, DUOX1, DUSP1, DUSP2, ECM1, ECRG4, EMP1, ENDOU, EPB41L4A, EPS8L1, EPS8L2, EVPL, FADS1, FADS2, FAM107A, FAM194C, FAM25A, FAM3D, FAP, FMO2, FOXD1, FUT5, FXYD1, GCOM1, GDPD3, GINS1, GIPC1, GLTP, GPR45, GRHL3, GTSE1, GYS2, H2AC14, H2BC11, H2BC13, H2BC14, H2BC15, H2BC17, H2BC3, H2BC5, H2BC9, H3C10, H3C2, H4C15, H4C6, H4C8, HAMP, HBA2, HBB, HBD, HES5, HJURP, HMGB4, HOPX, HPGD, HPSE2, HSP90AA1, HSP90B1, HSPD1, HSPE1, IFIT1, IFIT3, IL11RA, IL1RN, IL36A, IL37, IRAG1, ITGB1BP2, IVL, KCNA7, KCNB1, KIF14, KIF20A, KIF23, KIF2C, KIF4A, KLK13, KLKB1, KRT13, KRT19, KRT4, KRT78, LCN2, LDB3, LMNB2, LMOD1, LOXL2, LYNX1, LYPD2, LYPD3, MAB21L4, MAGEA1, MAGEA12, MAGEA2B, MAGEA6, MAL, MALL, MELK, MFAP2, MGLL, MMP11, MRPL47, MT1G, MT1H, MUC21, MXD1, MYH11, MYL5, MYL9, MYOCD, MYOM1, NCCRP1, NEK2, NIBAN2, NOX4, NUDT1, NUF2, NUTM2A, OCLN, OIP5, OR4S1, OXT, P2RX3, P3H1, PADI1, PCP4, PDE5A, PDK4, PFDN2, PGM5, PIGR, PITX1, POLR2H, POSTN, POTED, POTEE, PPL, PPP1R12B, PPP1R3C, PRAMEF10, PRB1, PRH2, PRSS2, PRSS27, PRSS3, PRUNE2, PSMB3, PTK6, PYGM, RAD51, RAD54L, RANBP9, RFC4, RHCG, RNASEH2A, RNF222, RPS4Y1, RPS4Y2, RUMY1, RUMY4, S100A14, S100A16, S100A8, S100A9, SASH1, SBSN, SCEL, SCGB1D1, SCGB1D4, SCN7A, SCUBE1, SERPINB1, SERPINB3, SERPINB4, SERPINH1, SFI1, SFTA2, SFXN3, SH3BGRL2, SLC16A6, SLC46A2, SLCO1B3, SLITRK3, SLURP1, SORBS1, SPAG5, SPANXA1, SPANXB1, SPINK5, SPINK7, SPNS2, SPRR1A, SPRR2A, SPRR2B, SPRR2D, SPRR2E, SPRR2F, SPRR3, SULF1, SULT2B1, SYNPO2, TAS2R14, TEAD3, TGM1, TGM3, THY1, TIMELESS, TK1, TMEM79, TMPRSS11B, TMPRSS11E, TOP2A, TPSAB1, TPSD1, TPX2, TRIP10, TRIP13, TROAP, UBE2C, UBE2T, UBL3, UCP3, UGT1A6, UGT1A8, USP9Y, UTY, VCAN, VSIG10L, YOD1, ZFY, ZNF185
Column: TCA-10-60-s005.txt--nodeName
Caption: Appendix S5. Network of differentially expressed coding and non‐coding genes  Click here for additional data file

Paper: PMC6312844
